Paper: PMC13556242
Source: Rummagene, which extracts columns of genes from supplementary tables. Genes are given as human symbols even where the study used another organism, and not in the table's order.

Column: jcm.00340-26-s0001.xlsx-test-Unnamed_11
Genes (15): C2, C3, C4A, PSMD1, RPS13, RPS15, RPS16, RPS17, RPS18, RPS19, RPS20, RPS21, RPS23, RPS24, RPS5

Column: jcm.00340-26-s0001.xlsx-test-Unnamed_12; jcm.00340-26-s0004.xlsx-18_SNP_Clusters_Core_genome-18_SNP_Clusters
Genes (16): C2, C3, C4A, PSMD1, RPS13, RPS15, RPS16, RPS17, RPS18, RPS19, RPS20, RPS21, RPS23, RPS24, RPS25, RPS5

Column: jcm.00340-26-s0001.xlsx-test-Unnamed_13
Genes (17): C2, C3, C4A, C5, PSMD1, RPS13, RPS15, RPS16, RPS17, RPS18, RPS19, RPS20, RPS21, RPS23, RPS24, RPS25, RPS5

Column: jcm.00340-26-s0001.xlsx-test-Unnamed_14; jcm.00340-26-s0004.xlsx-10_SNP_Clusters_Core_genome-10_SNP_Clusters
Genes (20): C2, FAU, HTR1E, PSMD1, RPS13, RPS15, RPS16, RPS17, RPS18, RPS19, RPS20, RPS21, RPS23, RPS24, RPS25, RPS26, RPS27, RPS28, RPS29, RPS5
